Gene lists read by software from the paper's tables and supplementary files (Rummagene). Names were converted to human gene symbols, whatever the organism studied; row order is not kept.

Genes (43): KIF24, KIF25, KIF13A, KIFBP, KIFAP3, KIF6, KIF14, KIF12, KIF5B, KIF2C, KIF3B, KIF23, KIF2A, KIF11, KIF16B, KIF26A, KIF13B, KIF21A, KIF7, KIF27, KIF21B, KIFC3, KIF1A, KIFC1, KIF20A, KIF19, KIF18B, KIF20B, KIF4A, KIF17, KIF5A, KIF15, KIF1B, KIF3A, KIF18A, KIF22, KIF26B, KIFC2, KIF1C, KIF5C, KIF9, KIF4B, KIF3C
Column: or-42-03-1017.nxml--Unnamed_0
Caption: found to be downregulated in the LUAD tumor tissues, whereas the others were upregulated (**Table II**)  Differential expression analysis and survival analysis of KIF family genes in patients with LUADGenesKIF14KIF18AKIF23KIF20AKIF11KIF20BKIF18BKIF4AKIF1BKIF27KIFC1KIF4BKIFC2KIF2CKIFAP3KIF16BKIF1BPKIF13AKIF5AKIF17KIF21BKIF3CKIF21AKIF5BKIF26AKIF12KIF24KIF15KIF25KIF7KIF6KIF13BKIF19KIF5CKIF26BKIF1AKIF2AKIF22KIFC3KIF3BKIF3AKIF1CKIF9

Paper: PMC6667890
